Gene lists read by software from the paper's tables and supplementary files (Rummagene). Names were converted to human gene symbols, whatever the organism studied; row order is not kept.

Genes (11): CDKN1C, CTNNB1, EGFR, EP300, FOS, HMOX1, HSF1, MYC, PTCH2, TCF7, WSB1
Column: ECAM2013-160168.nxml--Symbol
Caption: also inhibited the stress/heat shock pathway, which involves the HSF1, MYC, and FOS genes (**Table 4**)  Genes regulated more than 2 folds by JIN + DDP treatment in H460 cellsCDKN1CCTNNB1EGFREP300FOSHMOX1HSF1MYCPTCH2TCF7WSB1

Paper: PMC3770002
